Paper: PMC11231020
Gene lists read by software from the paper's tables and supplementary files (Rummagene). Names were converted to human gene symbols, whatever the organism studied; row order is not kept.

Column: 430_2024_794_MOESM1_ESM.docx-0-Gene_name
Genes (20): ATG10, ATG16L1, ATG3, ATG7, BCL2, GABARAP, GABARAPL1, GNPTAB, HPRT1, LMBRD1, MCOLN1, NCSTN, PCYOX1, SQSTM1, TMEM92, ULK1, ULK2, UVRAG, VAMP8, WIPI1
